Paper: PMC9241446 (part 12 of 50)
Source: Rummagene, which extracts columns of genes from supplementary tables. Genes are given as human symbols even where the study used another organism, and not in the table's order.

Column: DataSheet_1.xlsx-Supplementary_file_1-Unnamed_24
Caption: R-packages limma (28) and clusterProfiler (29) respectively. The gene set libraries for GSEA ( **Supplementary File 1**)  Gene set library for GSEA  Click here for additional data file
Genes (1515): CENPT, GSK3A, CD6, ILK, PTPRJ, MTMR9, BICD2, TIPE3, METTL21C, PRKCB, GPSM2, PQBP1, PARN, KIF14, OTUD4, OPRD1, PLEKHF2, VIP, ASCL1, ADH1C, SARNP, SNX3, GGT1, MAP2K4, CSNK1D, SLC48A1, CYP1B1, UBE2U, VIL1, PIK3R2, RAN, RUVBL1, PSMD13, DLL4, SLC52A3, SPRR2F, OTUD7B, HMGN5, MAPKAP1, TNFRSF1B, CSNK1E, CDH19, NEUROG1, JPH3, AKT3, CCDC88A, COPS2, JAK2, HILPDA, BCLAF1, STAT5A, PARK7, ASIC1, ATP5MC1, DDX4, ATP9A, SEMA3E, RAB7B, GBA1, CDH18, AKT1, CHEK1, PLPP2, ZNF154, TCAP, FRMPD3, AHR, FZD4, MYL4, BMPR1B, PPT1, CHD4, NRAS, PRR11, MYL2, TRIM32, HMOX1, FGF13, COL11A2, GYPA, PPARD, LMOD3, NMUR2, CDK13, ACVRL1, SLC17A1, ETS1, EIF5B, IL21R, PIGO, ATF6B, HOXA5, PLAA, SURF1, SEC23A, SMC5, NUMB, DCUN1D1, ANP32E, SETD6, CLASP1, EPHA3, ROCK2, PLN, CACNG7, ATP2A2, ASCL2, MRPL16, ENPP1, IL1RAP, CASP8, MIA3, CLTC, CDH5, RAB29, TAPBP, LDHC, IL7, MMP19, UBXN2A, ADCY5, ZFYVE1, PLA2G1B, SLC30A10, C1QTNF3, HK1, ZNRF3, SRF, RASGRF1, TCHP, ELAVL1, GDF10, PDCD6, TSPOAP1, PSMB10, STK11, CHCHD6, SLC25A12, CREBBP, APEX1, SRRM1, SF3B1, SEMA3C, VPS18, FYB1, PKD1, ANKRD1, PMS2, DYNLL2, PPBP, GK3, PLOD2, ST8SIA2, COPS8, GRIA2, RPL27, ESPL1, ARMC6, UBE2D1, FCER2, NIBAN2, SERPINE2, MIXL1, HLA-DRB1, PDGFB, MAN1A1, PPAN, TRH, PSMD5, CDO1, PDPN, TFAP2A, GSC, EPHA2, RB1, TLR2, YBX3, NLRP7, SLC38A1, AP1S2, ABCD3, OR8G5, LCN12, CALR, HBEGF, XBP1, NFKB1, CLDN16, SUPT4H1, SPTY2D1, TMEM67, CSRNP3, CHST13, DHX9, NOP56, HBS1L, TRADD, SYNDIG1, L3MBTL1, CSF1R, AP2S1, RAC1, IGSF22, CALM1, C3, EPB41, STX16, FOXO4, SUPT6H, KNSTRN, PHF2, FAAP20, FCN1, MYO18A, KDR, ADRA1D, COMP, ADCY6, CNOT3, FGA, HTD2, RAB25, SEMA3G, ELMO2, METTL16, CYTH4, RPL12, NRP1, GPR65, VTCN1, ATP6V1E2, KNDC1, SRSF9, GPC1, OR56A4, CALM2, RAPGEF3, STATH, HPGD, SHC3, PSMC5, CHMP4A, RELN, PPIL6, STXBP1, ELOVL5, COL7A1, CHMP6, NUP205, CLPB, SELENOT, RPF2, FASTKD5, NLRP8, SCD, LIAS, OLA1, DGKE, AMOTL2, SELENOK, STX18, CHTOP, NDEL1, CREB3L1, TUSC3, SHC1, RBBP5, CSTF3, GNG4, GPC2, FXYD2, IL6R, CDH1, DDRGK1, KANK4, NKX2-1, ITGB3BP, CFTR, RAMP1, C1GALT1C1, AGO1, TPP1, PLXND1, TMEM147, ADAM8, DMPK, BCL2L10, NKX3-2, OR2K2, TNRC6B, PLG, ADM, CDK16, CHD2, COG2, DCP1A, PTEN, SLC12A7, CDH4, BMF, VPS4B, OGDH, CRLF3, KDELR1, WASHC2C, DOC2B, RAMP3, BAG5, DOCK5, BCL10, OR13F1, UIMC1, NDRG4, TRPC1, CALM3, PFN3, SYT6, CYP2F1, ATF2, RPL11, RALB, SLC39A5, HBB, STOM, TBC1D30, IGF1R, HSP90AB1, PIP4K2B, S100A9, FAXDC2, CHMP4C, SPOP, SCGB3A1, CHST2, KIF13B, RXRA, SCX, CDKN1C, BABAM2, MYLK, IKBKG, TPH1, PAK3, CNTN1, AMY2A, SLC18A2, TENM1, PRKRIP1, TAF1A, GALNT12, UBC, POLR1E, NODAL, ALOX5, POLR2C, ZNF830, SLC25A33, CDK1, APOA1, RELA, ZFYVE9, FGFR2, LAT, AKAP6, GALNT11, CYFIP1, RAB23, SMCR8, KIR3DS1, ARL6IP5, CARNMT1, GBP2, COX6A2, LARP1, COX15, PDE7A, SLC26A3, TANK, TGFA, PC, GALNTL5, PRKACG, ACHE, JPH2, MAPKBP1, SLC27A2, GSK3B, NOC4L, MYH6, CEP89, RAF1, STAMBP, AVIL, EGR3, UPRT, GPSM1, TTN, SP8, LFNG, RHOU, ESRP2, ARHGDIA, AURKA, IFNB1, SIK2, LTV1, LRP2, BMPR2, SPI1, GALNT9, SP100, ELMO3, NSRP1, FIGN, PLCG2, AIF1, SLIT2, ST8SIA6, WNT11, SNRPB, RPS27L, ZFP36, GABPA, ASIC2, FSHR, TIMM10, ALOX12B, ROCK1, PGK2, TEKT4, FZD10, RAPGEF2, STAM2, MKI67, DGKB, SLC26A7, DMAC2L, BRIP1, PCDHB9, PGAP2, SH3GL2, OAZ3, YY1, SLC46A1, ERBB2, NHLRC3, ANO10, PF4, RORC, PXN, TNFSF4, AGPAT2, PHB1, TRABD2B, CD81, NDFIP2, HYAL1, AARS1, NEUROD2, HCLS1, CT45A6, IL27, GLS2, LRRN1, GTF3C1, HIKESHI, TRAM2, EXTL1, COL9A1, CERS6, FBP1, VTI1B, RIPK1, NYAP2, CTSS, MMACHC, PYDC2, CYP11B2, IDI2, PROM1, ADPRM, LIMS1, FKBP4, KMT2D, SDC4, NEDD4L, CAMK1, ALOX12, RNF6, STXBP5, CTSC, RPL10, SOS1, NUP54, CASS4, CRCP, HERC2, CLEC18A, VIRMA, TULP1, PSCA, NDUFS4, ARRB2, TES, UBE2D2, OMA1, ACOX2, PID1, GCC2, DOT1L, TAF4B, HNF4A, STRAP, ATP5MF, USP6NL, RANGRF, CRYBG1, NLRP1, GDPD1, DES, ADRA2B, MCL1, NSL1, IFNL3, C2CD5, ERO1A, MRPL12, NOD2, ANAPC10, CNDP1, CHORDC1, DRD2, MT1F, SLPI, CBL, TCIRG1, SNRPG, HSD17B12, SRPRB, CATSPER1, MRPS12, BAG6, KLK3, FIGNL2, KCNMB2, ATF5, DCLRE1B, CUL3, SHH, BACH1, GPD1L, TRIM11, HPCA, TRIM5, HTR2B, PPP2R1B, FABP6, SLC26A2, MUS81, POLR1F, FGF2, SORT1, GUCY2F, FLT3LG, RAB15, HNRNPD, FAIM2, CAMK2D, ROBO1, FITM2, WASL, FOXO3, UBE2K, RNF14, SLC27A1, PRKACA, ITGA6, PSEN1, TGM2, RALA, ADCY2, ST8SIA1, PSEN2, TUT1, CPNE3, GNG8, OR13C4, GABRB1, NKD1, RAD54L, STEAP1, RGPD4, SOX4, AQP4, TRPM2, LOXL2, GSTT2B, CD86, DSC2, L3MBTL2, ID2, TNFSF18, CRAT, DYNC1H1, LCE1A, BLK, ZFPM2, JRK, PRPS2, AMER2, KRIT1, LOX, FLT4, LY6D, CRABP2, PKD2, PSIP1, PABPC4, LGMN, MESP1, PADI2, PLEKHF1, RBBP4, BLOC1S1, LRRC52, USE1, PEX11A, PAK4, SLC26A4, ULK4, CCDC40, HACD2, ZIC1, TESK1, PARVG, N4BP1, TP53, PPP1R7, HIRA, RPL13, MCM2, HSPG2, PEG10, RPS6KA4, EZR, TELO2, LY6G6C, PERP, ITGB2, TMBIM6, BCL2, CHRM2, TRRAP, MRPS17, PRKAA1, GABRG1, RAB5A, MUC1, SCUBE1, HSPA1A, CD63, CYRIB, MICAL2, MAP2K2, IREB2, FANCI, HHIP, MSR1, EIF4EBP2, SNX27, CFAP126, CFAP20, CYP26B1, ATP13A3, PM20D1, DIABLO, CERS3, CD177, PCSK9, CXCL17, AGPAT3, NTRK1, CYP2D6, TLR3, PPARGC1A, REEP3, PLCD3, PARG, UBE2L3, ANKLE1, GSTA1, CD3D, PLAT, CDH8, SLC22A7, STX3, WNT8B, BASP1, SPOCK1, PLK5, COL3A1, TRIM16, PRKAA2, DMD, DLD, RUVBL2, CXCL6, BRCA1, ABLIM3, PTPRS, CHEK2, ATF3, GLRX2, CIB2, SLC2A1, CSN2, CEND1, PNKP, PTPRK, BTK, CBLC, CD80, DNM1L, HIP1, METRNL, FGD3, MEOX2, CPEB3, TTBK2, CST7, IFITM1, PSMB11, RHNO1, CD84, GPIHBP1, FCER1G, ABCA1, SAR1B, MAP3K20, CNOT9, PPID, RGS14, B4GALT4, NOX1, MST1R, RNF7, APOA4, ATP1A1, AKAP9, STIP1, OSBPL8, IL6ST, HSP90B1, RBCK1, CDCA2, EXOSC5, PARL, PSMD10, ITLN1, UGT1A10, AKAP17A, HSCB, RAC2, FOXO1, FOXC2, EGFR, CCNK, EIF4H, EXOSC6, L3HYPDH, SLC40A1, SOCS2, TLR6, CASR, THBS1, MYLK3, CHMP5, KCNE5, BMP4, ACACB, CREBL2, CLEC3B, APC2, PINX1, HNRNPR, UCP1, NMUR1, RASAL1, WNT2, CNTF, HPD, ASB6, TIMP3, SLC7A11, IL26, XPO1, IL1B, MCM5, RBM20, ZC3H12A, INS, APP, SNX32, PCSK5, SMPDL3B, FBL, CUL7, PSMB4, RBMY1B, CCL15, DYNLRB2, HSD17B4, TFCP2L1, GOLGA7, ABCE1, CHD7, HDAC10, ITGAL, BCAS3, PLXNB1, TBC1D20, RIPK2, GOLT1A, EXOSC10, DCHS1, BMP10, AKT2, CD27, HACD3, ELANE, AWAT1, DNAAF19, NHP2, DDX3X, PLTP, APCS, FFAR3, EXOC6, KCNE3, SH3BP1, TIMM50, DOLK, FAM20A, HMGN2, GJA5, PIF1, SLC25A5, ABCG1, ADA, SLC22A17, PAF1, SEC61B, PABPC1, SDC2, NPPA, PROK2, LRSAM1, CCAR2, CDCP1, GMPS, EPHB1, IL18R1, SLC35B2, BECN1, CREG2, WNT1, SIX3, SLC1A2, DBT, LDHA, HSPA1B, WFIKKN2, SPDEF, RECQL4, PKD2L1, RBBP8, RIMS3, PANX1, TLR7, SEMA5A, CCL24, NOCT, CELSR2, NCK2, PPP1CC, PARD6A, PRKN, HECW1, NGEF, ADAMTS9, CUTC, ITIH3, GPRC5B, GOSR1, MIEF1, SLC38A3, ACIN1, NUP107, EPHA1, NLGN1, STK3, DRD3, TBC1D13, AHCYL1, ABCA12, TLR4, INSR, UBASH3B, CRKL, ABHD1, ABCD1, AQP7, ALOX15, KMT2E, MCAT, CALCOCO2, PCYT2, NLGN3, DGAT2, CDH2, TWF2, NKD2, ZDHHC6, RNF222, SNX33, HDAC1, SIRPG, PTK2, MAP3K7, MTPN, TXN, NLRP5, SLC1A5, SLC9C2, MT-CYB, HEXB, HMGCR, RAB3GAP2, OPN1LW, NSMF, GJA1, GALNT15, NPRL2, CORO1C, SLC22A13, MYL3, LPAR1, RHOT1, RTN4, RNF34, AQP1, SPOCK3, CALCA, CCL4L1, IFT27, TYMS, NBL1, SRSF6, DAB2, CD9, IRAK2, GAS6, ATP1B2, ZMIZ1, RXRB, POPDC1, MT1M, SF3B3, KANK3, GPS1, ZNF345, THBS4, CDK5, FOLR2, PMVK, IFI6, PPARG, POGLUT1, NFKBIA, HFE, CALML4, TAC1, H4C8, ABCC8, BMPER, ADCY1, PIN1, PLD6, DDB1, INPP5K, ADGRA2, SRSF5, MVB12B, ACAT2, APC, P2RY8, DHX33, IFNG, ZP3, SAV1, UTRN, RIPOR2, UBE3A, SCN7A, CAMSAP2, SLC19A3, EPHA4, GRIK3, WWTR1, FYN, PNPLA3, ARAF, SRRT, SH2B2, SRP72, STX2, IFNK, SLC44A4, RPS27A, GPAA1, PRKD1, SNCA, TULP3, MRNIP, ARFIP1, BCL2A1, ARF6, POLR1H, XRCC5, DCUN1D2, ZRANB3, ADRB1, ZIC3, TLR9, STX1A, PURA, PRKAG2, ASPA, DAOA, SLC7A10, GCSH, UBE2N, VPS54, CDKN1A, BMP2, KMT5A, RPL22L1, GALNT17, RFX6, FLRT2, YWHAE, CYFIP2, RETSAT, SLC24A1, POLD4, CHI3L1, ATP1A3, BBS4, HLA-F, TERT, POT1, STRIP1, EIF4A2, PSMD8, CD28, TPR, SMG6, PDGFA, CLSTN2, ALG10B, ITGA7, CNOT8, SNX31, SLC4A1, EPO, CLU, KANK2, PDE8B, GNGT1, SEMA3A, ZDHHC9, MTERF3, CCL3, ZFYVE28, MOCS3, MTMR6, SERPINE3, FGF9, CXCL9, ADCY8, LCAT, SLC16A3, PPP1CA, SUSD4, VPS4A, ERCC3, FOXC1, ADCY4, TCN1, STARD13, MAD2L2, IBSP, LRRC3, CASQ2, LAMTOR5, SHANK3, IRS2, CCN2, CETP, CPNE7, FAM3B, PHETA1, MAPK8, TOP2A, CTAGE15, SOCS3, GRAP2, ECE1, TMEM129, JCAD, TBK1, PIK3CD, RANBP3L, IFT172, PIK3R4, ZDHHC8, RARG, RSF1, WSCD2, CLN3, SERPINE1, NUMA1, NPR1, MYPN, NELFB, POLR3F, UQCR11, GTF2B, SEMA7A, RDH10, ST3GAL3, DUSP19, PIK3CG, DYNLT1, ICMT, PKN3, SAR1A, RUNX2, DAW1, GATA3, LRP1, CACNG2, ATP5MGL, ARHGAP35, NDUFB9, B4GALT1, HAS3, GYS2, HPR, MAX, STAT5B, SFTPA2, GALNT16, ZNF335, GSTP1, DCX, CYP4A22, PTGDR2, RARA, PRKX, NFKBIE, B4GALT2, MCU, PRSS3, CSF1, ST3GAL1, PTH1R, CEP55, ALOXE3, KANK1, RAB1B, CHAC1, CSE1L, FUT7, CHMP1B, PPP3CB, SQSTM1, WDR1, ARF1, CCL3L1, UBE2V1, ARSB, KCNJ1, C4B, WDR81, DCANP1, MYT1, CIB1, EHD1, KCNH2, CYP27B1, WHR1, PAX3, CETN2, GPR22, DACT1, DLX2, BMP3, UBA7, MAP3K14, BACH2, SLC38A10, TCOF1, ZNF268, HNRNPU, FMR1, PLEKHM1, FADD, PDCD10, ATP1A4, SULT1C4, RHOV, RIPOR1, KRT6A, UBE2L6, NDUFB11, ANP32B, IL12B, ADIPOR2, C1QBP, NPAT, CALCR, F2R, NPRL3, SERAC1, PTPN22, RPL18, CRPPA, GCNT2, CD40, TXK, PFKFB1, CCNO, RBM8A, MTO1, YES1, PPIF, PNPLA2, GNG5, CHRNB1, GRIN3B, PEX5, ARHGEF7, PLK1, DAGLA, CALML3, GOLGA7B, NUP88, TNF, COG8, FBN2, PTPN3, ERCC4, LPCAT2, MAN1A2, HDAC7, CAMSAP1, FLRT3, CLEC16A, MICALL1, THOP1, MAD2L1, MTMR3, ENO1, CXCL3, APOL6, DYNLT2B, MAOA, NVL, LEO1, PPM1F, SHMT1, CXCL2, DHFR, ALAS1, NUCKS1, SFRP1, VPS28, IGF1, IFT70A, UBA52, SLC9A1, EXD2, CLDN1, YWHAB, MFN2, RACGAP1, IPO5, GPRASP3, EXTL3, IARS1, RPS4Y1, HIBCH, CDC73, STON2, AARS2, SCARB1, NXPH3, MTRR, KDM6A, PPP3CA, PIK3R3, BOD1L1, TOB2, CGGBP1, NRXN1, ASAP3, NF1, PSAPL1, SPTBN4, RPL26, MADCAM1, PTGS1, PYCARD, KIF4B, NLRX1, SCEL, DENND3, LRP4, GRK7, COPB1, CENPQ, LAMP3, HSD17B13, PRCC, DCTN5, MACF1, MTMR2, RNF5, OAZ1, DLL1, RASIP1, AP3M2, WHAMM, LRP5, ATP6V1F, MTMR4, CTNNB1, CHPF, NLRP9, OPTN, PCDHB5, LRRK2, XCR1, REST, PPP1R37, SLC16A8, HERC5, ITPR2, ACTB, ATR, TRIM6, NTN3, PSMD11, CD244, TAF1C, ACSM2A, CNTN4, LRTM2, MYF6, PPP1R15A, CD2AP, ITK, PPP3R1, NKX3-1, USP17L24, PSMD6, MPV17L, XPO4, PIK3C2B, ZFP36L1, ALDH1B1, ARHGEF2, PSMD12, LRP8, DVL3, CHST12, TWF1, IFI16, ABRA, PRL, IFT54, GSTK1, TUT7, POLR2E, CLN5, EXTL2, PCF11, OR1Q1, CLASP2, FIP1L1, MYC, GBP1, TOR2A, MYL6B, PRKCG, TUBAL3, RAB1A, TBL1X, CRIPTO, STX10, SERINC5, LEF1, HIF1A, FGD6, EXOSC2, PFN2, HDAC3, MCUR1, GNG3, TYRO3, NFE2L2, ARHGEF10, TRPC4, PDK4, EPS8, FCER1A, RAP2B, CNST, ACACA, MRPL23, TMSB4X, CCNC, GPER1, MYB, APOE, MAP3K13, HMGB1, CPAP, ITPR1, RAB7A, MUSK, BAIAP2L1, LDLRAD4, RGN, ATP6V1D, DPEP1, AIFM1, CCND1, IRS1, TNFAIP3, UBE2D3, GOLGA8A, TMEM109, SCN1A, ADAMTS13, LRRC15, ATP6V0D1, FKBP6, PIGV, SCG2, BST1, SLC22A16, TNKS2, TNFRSF13C, MLYCD, PRKCA, ALDOB, SLC25A40, TNRC6C, PTPRM, SLC45A3, CCL2, SLC3A1, S1PR2, URI1, GDF6, PIP4K2A, RGS19, HLA-DOA, SNX12, HDAC11, ZPR1, IFIH1, NHLH1, PALM, ADCY9, PBLD, KAT6A, GRB10, TAS2R9, LHX1, ACAT1, ROR2, FBF1, BAX, NUDT19, TNFRSF11A, TNKS, FGFR3, CFAP206, ATP1A2, UFD1, NOTCH1, FGF20, MVD, HSPA13, NOD1, ADCY7, RFNG, ADCY3, TERF2IP, HK2, CERS1, TEK

Column: DataSheet_1.xlsx-Supplementary_file_1-Unnamed_25
Caption: R-packages limma (28) and clusterProfiler (29) respectively. The gene set libraries for GSEA ( **Supplementary File 1**)  Gene set library for GSEA  Click here for additional data file
Genes (1500): CD274, ZDHHC7, SLC8A3, NTHL1, NOD1, SLX4, NLRX1, UBC, CATSPER4, SLC38A11, TRADD, FOXC2, SH3BGR, NEDD4L, FHIT, LRP2, ROBO2, DVL1, CSRNP3, MT1M, ADIG, POMT1, FLRT1, BMP15, DCX, LAMA3, RDH12, RPL41, STOML2, BIRC3, RPS6KA6, CALML4, BMPER, XYLT2, INPP1, CHMP5, TGFB1I1, SHC2, CDH9, B4GALT2, TRIM25, OR4A47, ARF1, GCHFR, STXBP4, TEKT5, NR4A1, AMER3, STX1A, CEP250, KIF5A, YTHDC2, PARD6A, PRKAG1, RGMB, SART3, HCST, MTCL1, PLEKHF1, LRP4, CENPS, MYC, SLC23A1, HSPD1, EPHB1, OR1A2, ADGRG3, MCM2, NGFR, SULT1A3, EPC1, ZYX, TIMP4, HSD17B2, PLA2G12A, PTPN22, SLIT2, ADRA2A, HSD17B7, CASP5, TWF2, EPHB3, GLI3, CNTN1, GABRB3, CHD1, NOL3, IKBKG, RELA, SNX1, PTPRM, NFE2, MRPS11, SH3BP1, ATP6V1B1, SAMD15, DAG1, MAFF, RPE, TAL1, KCNK6, ANKLE2, CHRM3, CAMK2A, FSTL1, FUT6, RPF1, MITD1, SELENOS, PRKN, CYP26B1, PMAIP1, DLL1, CERS5, MYO1B, MUC7, IL6R, MST1R, SLC35B2, STX11, C1QBP, NPR2, ALAD, POLR3G, ATP1B1, AGPAT4, AQP4, LEO1, AQP9, ID1, ATP1A4, FOXA2, PARP3, FIP1L1, GATA1, CDCA8, FIS1, OPA1, BRCC3, NLRP2, CDC45, GLRA1, NKX3-1, GRM3, MUSK, OAZ2, CDKN2D, SLC16A9, GGT5, TSEN54, ALOXE3, ZNF395, RIMS2, ATP5F1C, ECHS1, DEGS1, SCN5A, BICD1, PDE8A, ROPN1B, RBCK1, DUSP14, UCK2, STAU1, PYCARD, CWH43, IL1RN, PHLDB2, OR13F1, SERPINE2, RETN, KANK1, ITGA9, GYS2, RGS16, FANCL, INPP5K, NDST1, HSPA14, OBSL1, LMOD2, ADCY8, DOCK1, NECTIN2, HDGFL3, PRELID3A, GCNT1, UBE2L3, MRM2, CHRDL1, PEX11B, HMGCL, HACD1, TLN1, MYL6B, AASDHPPT, ABCD3, FGF2, BOC, TRIM13, PPP1R11, CAMSAP2, LEF1, SEC61B, MEDAG, SHC1, FOXM1, APOH, PPARGC1A, AURKA, KCNE5, POLR2D, CDC16, GABRB2, ENO2, BCAT1, DHX8, CD1C, CEP72, BMPR1A, PLXNB1, SESN2, NOTCH1, SYNDIG1, FCER1G, ATP6V0D1, MT-ATP6, ANAPC11, BRCA1, SOX6, PSMD12, MTMR7, RB1, DAZ2, NLGN2, TNKS, TBPL2, FOXO3, GNG11, CDC27, CPEB4, CAPN1, NDNF, CASC3, PRKCD, TGOLN2, CCDC182, APCS, HYI, CSF1R, CNTN5, RELN, HDAC11, LGALS1, C3, RNF34, SLC25A17, FJX1, IL17D, USE1, ARPP19, NUP160, SF3B3, ATG4B, STX6, GALNT15, FLRT2, P2RY8, SLC44A2, UBE2D2, HECW1, GPRASP3, ITGA7, CELSR2, ADCY3, ADIPOR1, ATP6AP2, SLC7A10, LAMTOR4, TMEM165, TRPM4, SSX2IP, RBBP5, SLC22A6, BCL10, NLRP6, PPP3CB, ATP5MG, RPL12, BAX, ACTC1, RNF5, CHST12, PEX11A, PROZ, SCIN, AMBRA1, NKX6-2, RBMY1B, CLIC5, DLST, MVD, RTN4R, CDH5, SOS1, ALKAL2, FBXO43, TUBG1, IWS1, PIGU, KDR, NUP35, LY6G6D, RACK1, SULT2A1, ATXN2, FDXACB1, ADRA1D, CALR, CSN2, RUVBL1, PLXND1, ALG9, GLO1, SHH, BMI1, ACAT1, SLC27A1, KATNB1, PARD6G, MYH7, RAD9A, SULT1A2, ABHD5, ATP5F1A, RORA, ZNF598, RPL15, MAPKAP1, CXCL10, DRD3, CETN2, PI4K2A, KCNJ2, DSCC1, IRAK1, CCL1, BCL2L13, RBM22, GPER1, CASP9, RNF222, ACSM4, RAD54L, PROK2, CRYAA, GJA1, NKAP, PARK7, CCND3, PFKFB1, CAMK2G, MAG, PHIP, AAMDC, TNFAIP3, PSMC1, CAMKK2, MRPL14, ZC3H11A, FLT4, NPRL2, BAIAP2L1, CNKSR3, CDH19, PRKCI, MAP3K21, SLC35F6, CCND1, MICALL2, POLR3K, SACK1A, ZC3HAV1, HMOX1, CCR7, AK4, PAF1, HSPA1B, EPHA3, GNPTAB, HDAC2, HAAO, TLR8, SMYD2, GBA1, FOXO4, CCNK, NEU4, LSM11, CREBBP, KCNE1, CFC1B, PLA2G4D, CRHBP, POLR2F, ECSCR, CACNG3, PKN1, LUC7L2, PROKR1, SCN2A, BAIAP2L2, PSMB1, WNT1, CHRM2, UCP2, PON1, POM121, TRRAP, SLC26A6, TAT, NSD1, DTX4, BSCL2, TGFA, VNN1, RAB26, AGER, MTPAP, S1PR1, SNX12, LRP6, MICALL1, LPAR6, SERPINE1, WFS1, DNM1L, UMOD, HSD17B4, MYL10, CHST13, CD200, CHAC1, RAN, MADCAM1, MYOM3, PIBF1, AGXT2, CAND1, MYLK2, VPS16, TRAT1, PRKCH, EIF4E2, RNF8, SRPX2, NKD2, NEDD8, IFITM1, ARHGAP40, MEFV, AWAT1, NDUFB10, SMARCAL1, GRB14, MESP1, CSRP3, TRABD2A, LRFN2, TAF1D, SELE, LCE5A, PTPN3, SLC26A4, EXO1, FIGNL1, CAPN6, PLPP1, MAPK14, CNTF, TMF1, SYT13, BABAM2, TESMIN, ADIPOR2, BCCIP, CD2AP, CPNE6, NSD2, CORIN, KIF3B, PXMP2, SGCG, TECPR1, TAF1A, TRABD2B, UBR5, SHC4, SLC26A1, ACAT2, TNN, AURKB, GSTP1, TRIM26, GATA3, SHANK3, CYSLTR1, SLC6A20, PIK3CG, PLCG1, SPTBN1, CORO1A, S100A9, CHMP1B, LARGE1, NFKB1, MAPKAPK3, STX12, SLC12A7, GSK3B, RNF135, SLC39A4, JAK2, IFNB1, STAT5B, CELF3, AKT2, PIP4K2C, SACK1D, PCDHB4, HIBCH, DHX9, GNG4, PYGO1, CLASP2, CDH7, RAMP2, FBP1, MEP1A, ZFP36, CD81, TPTE, GYPA, RACGAP1, RXRB, AKAP17A, HDAC8, GPATCH3, FRZB, NHLH2, CDK7, APOE, RPL10, RPS10-NUDT3, PPP1R15A, NTN1, RPN2, HIF1A, ERCC4, MRPS14, IFI16, CST6, MAP2K2, NCAM1, STX18, EPO, SMG6, PEX7, PGK2, HRG, PLCE1, TNF, TNFRSF11A, UBB, MAP3K7, LOXL3, PSMD7, RYR3, ST3GAL6, ART4, CLTCL1, LRRC4, FSTL3, TXN, HFE, VLDLR, HOXD3, CD36, BAMBI, RASGRP1, CDC123, FKBP6, GNG5, HRC, INTS11, MT-ND4, GBA2, PTGS2, E2F1, PXN, OTUD4, CUX2, CSF3, NCSTN, PAK1, BCL2A1, GATA2, EPHA4, PSMD9, PPP3CA, DCTN4, HK3, PDGFC, APOD, PHB1, MRE11, ST3GAL2, DHCR7, PTPRJ, STX4, EXD2, CLDN3, PUS10, ACTB, UGGT2, CHMP4A, CHRND, GALNT18, PSMD13, ADAM9, SLC36A3, CD27, MPPE1, CBFB, RNF114, MAP2K7, GYS1, HACD2, ABCB11, REG3G, SCAMP5, AKAP5, UHMK1, ANG, PCLAF, DGKD, FABP1, RPS27A, SAMD9, EFNB3, ORC4, KLK3, AKAP6, NRK, TNIK, NKD1, PITRM1, NUBP1, ATF4, STRA6, HSP90AB1, RAB35, WNT6, CYFIP2, EIF4A1, ALB, MTMR3, ELOVL6, DDR2, PDCD6, STX17, SC5D, MED17, LUC7L, RPS5, DDI2, INS, RNF2, SUSD4, CDKN2AIP, CASP8, RETSAT, HMCN2, NUP43, CACNB1, PARN, EXOSC9, ARRB1, TENM1, SRSF5, CUZD1, SHC3, SELENOF, SLC2A2, PLCB1, GOLGA2, UBA5, RAF1, CCAR2, CLIC2, CD80, FOXC1, CLTC, BPNT1, CDK1, TRPC6, TGFBRAP1, S100A10, NXF1, RAPGEF3, PKN2, GPC1, PSMB11, TNFSF15, APH1B, ABRAXAS1, PINX1, AQP1, ZNF675, CAMSAP3, NOLC1, CHMP6, POLR2E, BACH2, MIEN1, TRAF3, WDR33, SNX31, PLA2G1B, PPFIA1, BLM, PSMB10, STEAP2, ADCY4, LOXL4, LDB1, SNX30, SPTBN4, TAS2R20, UFSP2, GPR88, TNKS2, PPCDC, SPN, TFAP2A, LRP12, HNRNPU, SYT5, CNOT1, B3GNT2, FCER2, JARID2, ST14, NOD2, ATXN7L3, KDM6A, CYP1B1, GRIK1, ULK2, ZNF593, TNNT3, HYAL1, ADA, BTG1, GNG3, CNDP2, SLU7, FOSL2, CDK20, ZFYVE1, RPL39, HEBP2, ATP13A4, NCLN, HYAL2, TRPV5, OPRD1, MT2A, CUL3, FBXL16, SLC25A1, NUP107, SLC35D2, LRPAP1, WNT3, COL9A3, PC, CTSV, DTX1, FZD4, CD226, SCN1A, TLR5, NPRL3, PSMC2, ITGAV, SOCS1, UBE2D1, UBE2D3, CHD7, OPTN, DCUN1D3, RPL13, MCM6, PRKAA1, CDK5R1, OTUD5, LAT, EXT1, TNFSF10, IL6ST, CEP126, HIPK3, PTH1R, MPHOSPH6, TESK2, H4C7, ITPR2, EFR3B, CSPP1, ZFP36L2, RELB, CREB3L3, HOXA1, ROCK2, CREB3L1, MAPK3, PLA2G3, CHP2, PPP1R42, PMEPA1, CHEK2, TBK1, PPIB, ACADVL, SLC5A1, SPPL2C, CSF2, CBLC, SOCS3, EDC3, PCSK9, EEF1E1, SLK, PLA2G4F, MFF, ENO3, ZNF423, ANAPC15, PHKA2, RIOK3, CD4, CRKL, HMHB1, GBP5, ERBB3, TP53, HIRA, PKD2, CDH8, SDC4, HELB, CD209, DGKA, VPS28, OTC, CNST, CDK5RAP3, CALM2, ASF1B, ANKLE1, USP37, GPR65, SLC4A2, FOLR1, PTK2B, CYP2J2, NLRP5, FLCN, TIPE3, CREB3L4, UMPS, HPGD, PLA2G6, KCNE2, ACIN1, KIF14, F2RL1, SLC67A1, EDEM2, SLC38A7, YWHAE, CHSY3, CELSR3, RPL11, AKAP13, PTH2, NUDT4, PCYOX1, SLCO1B1, ESRP1, GJA5, XBP1, XPO7, DGAT1, DDX5, ZDHHC23, ABCD2, PGK1, RPL5, IMMP2L, CALM1, OXA1L, SH2B2, RTEL1, PRL, PDZD11, CLP1, FTMT, PTGDR, PIGX, LPAR4, CENPT, UBE2K, PKP2, FOXO1, TMEM161A, TSPYL5, SNX6, GALNT10, DYNC1H1, SAR1B, GALNT16, IRAK2, GRIK2, EXOSC5, RHOBTB1, KHSRP, MASTL, ZSWIM6, RCC2, HSF1, RPL27, YWHAG, XRN2, SKIL, NRAS, WASF1, RHO, HLA-DRB5, MIA3, LYN, ARHGAP35, SLC25A2, PCYT1B, MUS81, TMEM67, MVB12A, PLN, NLGN1, NFIB, SP100, ABCB6, SOAT1, DRD2, SRSF9, ARHGDIA, STMN2, HK1, STX10, EZH2, NLRP7, MMP21, ZSCAN10, CGAS, HSD17B12, TTBK2, FHOD1, MVP, BMPR2, CLN8, PDE2A, AGTR2, LDHAL6B, CD24, PPP3CC, NUSAP1, ABL1, LRRC17, HSPB1, PERP, CX3CL1, THBS1, PQBP1, CHD8, DNAAF19, NUDT19, ADCY1, NSRP1, SLC26A7, SEMA5A, TMED9, SPOCK1, OXSR1, TOMM20, RPL29, SRC, PMM2, OTUB2, C2CD4B, HERC6, PDPN, MRPL10, BECN1, GOLGA7, GNG7, SLC18A1, TPM1, TNFSF4, CSN1S1, LAMP1, SUPT6H, TAF1C, H2AB2, SCNN1A, HJURP, MAML2, UBA52, FBLN1, ACVRL1, IGSF22, PGAP3, SRSF7, EHMT1, CLASP1, LY96, KCND2, PIK3R4, VTI1A, MAGEF1, UBN1, KCNB2, PLCD3, TOB1, ASF1A, USP6NL, ENPP2, PDGFA, COL22A1, KIF4A, PPP1CC, MAML1, EGFR, MAD2L1, PDE4B, LCE1C, MGLL, NPPC, ATR, CAPN3, CYP46A1, MXRA8, ITGA10, SLC1A3, SGMS1, HRH3, TM9SF4, CXCL2, FPR2, ITPR3, SAMD9L, SHMT2, NF1, PRKAA2, AKT1, AGAP2, SRI, ATP1A1, ATP5PD, PRODH, DLL4, PCDHB9, FNIP1, LVRN, ERCC5, FCN1, UBE2V2, KDELR1, FZD5, B4GALT7, TAC1, RAB40A, AGO2, GRM5, TLK2, ENPP1, PAK4, APP, ATP6V1E2, LATS2, FLT3LG, THPO, NCF1, IFIT1, PREX1, C1QC, UNG, TRIP6, DYRK1A, PCDHB8, NPPB, EIF4G2, KIF1B, TMPRSS6, CITED2, PAX8, HINT1, FXR2, MEGF11, AP2S1, MDFI, KRT15, WFIKKN1, TBPL1, PDE12, RAB6A, DAXX, AKT3, HSD17B10, PLEKHM1, FZD10, FGL2, RAC1, RHOV, AP1M1, RSF1, ZMIZ1, KCNH1, NUDT15, STC1, DDC, FBN2, SRSF10, RAB7B, ORM2, CELSR1, GPHRA, ALDH9A1, STK4, SIRPG, SUV39H2, PAFAH1B1, SLC25A12, UIMC1, GSPT1, ADARB1, MTA1, THY1, DAGLB, HES1, LRRC8A, CHRNB1, ANKRD17, ABCG2, ITGB3, KIF5B, TERF2IP, TSPYL2, CLTB, PSMD10, LRP5, HHEX, ADCY9, ATF2, APOB, PGM1, EPHA2, MUC2, PTPRS, PIK3R2, ROR1, CARHSP1, CCNT2, HIBADH, TMEM201, POLG2, SFRP1, PTPN6, RHCG, SLC1A4, PRKX, HBS1L, CDC26, HSD17B3, SWSAP1, TRIM2, SMPD1, PLEKHB1, RXRA, VCL, DIO2, PDGFB, CXCL1, SGMS2, RAB5A, KAT5, RET, SLC44A5, MAPK9, NLRP3, BMP2, CACNG7, XCR1, HDC, CALM3, NKX2-1, CLU, E2F4, CCL14, VAMP1, TANK, SPRR4, NDUFB9, ASB2, PTPRK, AHR, SUMO2, B4GALT1, SCT, NPY4R, PARD6B, PTPRR, TUBD1, AGXT, RIPK2, CSF1, TLR4, RALA, CNTFR, SEC61G, FNBP1L, ATP2C2, HEPH, SRSF6, TADA1, ANTXR1, COX6A2, BRD7, SMPX, ZMYM5, CELF4, COL5A3, KLB, SLC19A1, HMOX2, WRN, ADAM8, ATP5PO, SCFD1, NLRC3, PNKP, PSMD5, ABRACL, SYNGAP1, HERC4, DMAC2, CFTR, TSLP, SFRP2, UQCR10, PLPPR5, PRKAG2, ADCY2, NDUFV2, RNF6, TSEN15, CD40, PLXNB2, S100A12, MYOC, ERLEC1, MXI1, RAB7A, OSCP1, EZR, FASLG, BCL2L11, AK9, IL22, CCL23, FRMPD2, ATP5MC2, ATL3, TTLL10, ADCY7, CXCL11, ST8SIA3, FBXO7, PM20D1, ZFP36L1, C8G, FAXDC2, GNG2, VCP, BLOC1S6, ABCA1, CIB1, CARD19, EXTL3, ST8SIA1, PITX2, GBP1, LRRK2, CD86, AKAP9, ADCY5, FPGS, MRGPRE, SALL1, RAB3IP, ADRB2, ILK, RASIP1, RPP30, TBL1Y, BAG3, OTUD7A, TGFBR1, FUT5, ALDH2, SLC9A1, CLRN1, NR2F2, RBL1, FXYD7, PNPLA3, OPN1SW, HEY1, MUC1, GRB2, NPVF, SNX33, ZNF275, SLC51B, AQP2, XPR1, ADCY6, C1QTNF3, GALNT11, RUNX2, PHB2, FCGR2B, RAE1, FLRT3, KEAP1, URI1, CEP120, NDFIP1, PPID, TRIM68, JPH4, EFCAB7, ARHGAP6, GORAB, TNRC6C, DHRS11, UTP23, HDAC7, DNAAF6, MEST, ADM, HMGCR, RAB20, SLC25A10, AP4M1, AKR1D1, RAC2, PTPN23, GRB7, TM7SF3, TRIM6, CARNS1, PSMD3, KLK6, PTPRO, LDHB, ARHGEF1, ALDH3A1, DPPA3, GADD45G, UBXN6, TNFRSF13B, BAG6, CTSH, HSPH1, IL12B, KDM1A, SEMA3D, ALOX15, RHOU, GABARAP, PYURF, GSTA2, ATP1A2, CTNNB1, NUP88, PPARGC1B, COX7C, ATP5MF, CREBL2, NKX2-2, GAS6, DSN1, SLC8A1, NUP58, TRIM71, MCEE, HSD17B1, ARPC1A, NLRC5, ENPEP, CD28, PCSK2, SPPL3, NR1I2, DXO, AGAP4, LCLAT1, BIN1, EPHA1, PEA15, ITPR1, PADI2, ITLN1, CDK2, IL23A, MYH6, MAD2L2, MRPL1, IHH, SH3PXD2B, GRIN2B, B2M, SF3B4, GRK1, DDX3X, KNDC1, S100A8, DYNLT2B, SUPT4H1, OSBPL5, SEMA3G, ZC3H12A, MSH6, AP3M1, PLCB2, IL21, ALDOB, HTR2A, CHRM5, SPAG16, DBN1, PFN3, GHR, H2BC12, CTSC, CT45A7, SCG2, TNFRSF19, P4HB, OR5AK2, OGT, PNPLA8, RGS14, PTEN, STK3, CALML3, DUSP19, CNOT9, ATP5F1B, TFPI, CYFIP1, LIPC, AMER2, NHP2, ALDOA, VPS4A, CITED1, NPAS2, STK33, COX14, CHMP4B, SLC35F2, TXNDC5, COX6A1, PLD6, ADRA1B, MTPN, SEH1L, IDS
